Paper: PMC3766266 (part 38 of 105)
Gene lists read by software from the paper's tables and supplementary files (Rummagene). Names were converted to human gene symbols, whatever the organism studied; row order is not kept.

Column: 1476-4598-12-70-S6.xlsx-c2_all_v3_1_symbols_7ARACNE_FAe-Unnamed_66
Genes (1430): AASS, ABCA8, ABCD4, ABCG1, ABCG2, ABHD4, ABHD6, ABI1, ACACA, ACAD8, ACAT1, ACIN1, ACLY, ACOX2, ACSL1, ACSL5, ACTB, ACTC1, ACTL6A, ACTN1, ACTN2, ACTN3, ACY1, ADAM19, ADAM23, ADAM9, ADARB1, ADCY1, ADCY5, ADCY7, ADGRF5, ADGRL4, ADH1C, ADO, ADPRH, AFAP1, AGPS, AHCTF1, AHCY, AHNAK2, AIPL1, AK1, AKAP12, AKAP5, AKR1B1, AKT1, ALDH3A2, ALDH5A1, ALG3, ALG8, AMN, ANAPC16, ANAPC2, ANGPTL3, ANKRD26, ANKS1A, ANPEP, ANXA1, ANXA2R, AOPEP, AP1G2, AP2A1, AP2A2, AP4E1, APBA2, APC, APOC1, APOE, AQP1, AQP11, AQP3, ARF6, ARHGAP1, ARHGAP20, ARHGAP25, ARHGEF10, ARHGEF11, ARHGEF12, ARHGEF16, ARHGEF17, ARHGEF18, ARID1A, ARK2N, ARL2BP, ARL4C, ARMC6, ARNT2, ARPP21, ARSH, AS3MT, ASAP3, ASB11, ASCL2, ASNS, ASPM, ASPRV1, ASRGL1, ATAD3A, ATF2, ATIC, ATP1A2, ATP1B3, ATP2C1, ATP5F1D, ATP5MK, ATP5PD, ATP6V0D1, ATP6V1B1, ATP6V1G2, ATP8B1, ATR, AZGP1, B4GALT1, BACE1, BACH1, BAD, BAG1, BAK1, BAP1, BARHL1, BAZ2A, BCAR1, BCAT1, BCL11B, BCL2, BCL2A1, BCL2L1, BCL2L11, BCL3, BDH2, BEST1, BHLHE40, BID, BKGD, BLK, BLOC1S1, BLVRB, BMF, BMI1, BMP4, BMP7, BMPR1B, BNIP1, BPNT2, BRCA1, BRDT, BRWD1, BST2, BTK, C1QB, C1QBP, C1QC, C1QTNF4, C20orf204, C20orf96, C3orf38, C4BPA, CA12, CA2, CAB39L, CABCOCO1, CACNA1H, CACNG3, CAD, CALHM2, CALM2, CALM3, CALML3, CALML6, CAMK2G, CANX, CAPN3, CAPN6, CARS1, CASP1, CASP3, CASP7, CAST, CATIP, CAVIN3, CBS, CCL1, CCL19, CCL2, CCL21, CCL23, CCL28, CCL4, CCN2, CCNB2, CCND3, CCNE1, CCNE2, CCNG2, CCNK, CCR8, CCT4, CCT7, CD19, CD1E, CD22, CD2BP2, CD33, CD44, CD53, CD59, CD74, CD80, CD99, CDC16, CDC20, CDC23, CDC25A, CDC25B, CDC40, CDC5L, CDC6, CDC7, CDC73, CDCA5, CDH1, CDH11, CDH15, CDK1, CDK17, CDK4, CDK6, CDK8, CDKN1A, CDKN2C, CDKN3, CEMIP, CENPE, CENPM, CENPQ, CENPU, CENPW, CEP112, CEP152, CEP55, CERS5, CES3, CFAP61, CFAP69, CFLAR, CHAF1A, CHCHD3, CHPF, CHUK, CISD1, CKAP5, CLDN1, CLDN11, CLDN22, CLEC10A, CLEC16A, CLEC3B, CLIC1, CLIC5, CLK1, CLOCK, CMTM6, CNN1, CNOT8, CNOT9, CNTD1, COL14A1, COL16A1, COL1A1, COL2A1, COL4A5, COL5A1, COL6A2, COPRS, COPZ1, CORO1C, COTL1, COX16, COX5A, COX6B1, COX7B, CP, CPE, CPOX, CRADD, CREB3L2, CREB5, CRIP1, CRISP3, CRKL, CRYBB2, CSAD, CSF2, CSNK1A1, CSRNP3, CST6, CTDSP2, CTPS1, CTSB, CTSH, CTU2, CX3CL1, CXCL11, CXCL14, CXCL16, CXCL5, CXCL6, CXCL9, CYB5R2, CYB5R3, CYBB, CYP11B1, CYP20A1, CYP26A1, CYP27A1, CYP3A43, CYP46A1, CYP4F12, CYP4V2, CYP51A1, CYP8B1, CYRIB, CYSLTR1, DAB2, DAP3, DAXX, DBN1, DCAF8, DCN, DCPS, DCUN1D1, DDIT4, DDR1, DDR2, DDX60, DEFB115, DENND11, DFFA, DICER1, DIPK2A, DIRAS3, DLC1, DMBX1, DMD, DNA2, DNAJB1, DNAJB5, DNAJB9, DNAJC1, DNAJC10, DNAJC12, DNAJC2, DNAJC21, DNAJC4, DNM3, DNMT3B, DOCK1, DPP4, DPT, DTNA, DTX3L, DUSP22, DUSP3, DUSP5, DYNLRB2, DYRK1A, DZIP3, E2F1, E2F5, EAF1, EDN2, EED, EEF1AKMT1, EEF1B2, EEF2, EFCAB13, EFNA3, EGF, EGFL7, EGR1, EHHADH, EIF2AK1, EIF3A, EIF3G, EIF3J, EIF3K, EIF4EBP1, EIF5A, ELANE, ELF1, ELF4, ELMO1, ELMO2, ELMOD1, ELOF1, ELOVL2, EMP2, ENDOD1, ENG, ENO2, ENPP1, ENTPD1, ENTPD3, EOLA1, EPB41L4B, EPHB2, EPHX2, EPOR, EPX, ERAP1, ERBB2, ERBB3, ERC1, EREG, ESR1, ESR2, ETFA, ETS2, EVI2A, EVI5, EXOC6B, EXOSC2, EXPH5, F2RL2, FAAP20, FABP5, FAM50A, FAM89B, FAXC, FBLN1, FBXO25, FGD3, FGF13, FGF6, FGFR2, FGL2, FGR, FHL1, FIBIN, FILIP1, FIP1L1, FLAD1, FLI1, FLNC, FLRT1, FLRT2, FMO4, FN1, FNDC3A, FRMD4A, FRZB, FUT4, FUT8, FXYD3, FYN, G0S2, G3BP1, GABARAPL1, GABBR2, GABRA5, GABRB2, GABRP, GADD45A, GADD45B, GALNT3, GALNT7, GART, GAS2, GAS2L3, GAS7, GASK1B, GATA3, GCKR, GCN1, GCNT3, GCSH, GDF6, GID8, GIMAP5, GINS1, GJB7, GLRX, GMPS, GNAI1, GNAL, GNAO1, GNB1, GNB3, GNB5, GNE, GNG11, GNG4, GNG5, GNPTAB, GNPTG, GNS, GOLGA4, GPATCH2, GPI, GPR107, GPR37L1, GPR65, GPRC5A, GPX3, GREB1, GRIA1, GRK5, GSN, GSTA4, GSTO2, GTF2IRD1, GTF3A, GTF3C3, GTPBP2, GUCA2B, GUCY1A2, GUCY2C, GYG1, GYG2, GYPE, GZMK, H2BC5, H3-3A, H3C12, H3C3, H3C8, H4C12, H4C2, HACD3, HACL2, HADH, HAL, HASPIN, HBG1, HDAC1, HDAC2, HDAC5, HDAC8, HEATR3, HEMGN, HEPACAM, HEXA, HHAT, HIPK3, HLA-A, HLA-DMA, HLA-DMB, HLA-DOA, HLA-DQA2, HLA-DQB1, HLA-DRB1, HLA-DRB3, HLA-DRB4, HLA-E, HMG20A, HMGA2, HMGB1, HMGB2, HMGCR, HMGCS1, HNMT, HNRNPA2B1, HNRNPH1, HNRNPK, HNRNPL, HNRNPU, HOOK3, HOPX, HOXA4, HOXB6, HOXC4, HPCAL1, HPS5, HRAS, HRG, HSF2, HSP90B1, HSPA12A, HSPA1L, HSPA2, HSPA9, HSPB1, HSPE1, HTR3C, IAH1, IAPP, IARS2, ID3, IDH2, IFI44, IFI6, IFIH1, IFIT2, IFIT3, IFITM2, IFITM3, IFNA6, IFNB1, IFNG, IFNLR1, IFT57, IGBP1, IGFBP5, IKBKE, IKBKG, IKZF5, IL11, IL17RB, IL1B, IL1R2, IL1RAP, IL2RA, IL6R, IL7, IL7R, ILF3, IMPA2, ING4, ING5, INHBA, INPP4A, INPP4B, INPP5A, INSIG1, INSRR, INTS12, IQGAP1, IRAG1, IRF2, IRF4, IRF6, IRF7, IRS4, ISG20, ITGA3, ITGA4, ITGA6, ITGA7, ITGA8, ITGA9, ITGAD, ITGAE, ITGAL, ITGB5, ITM2C, ITPR1, JUN, KAT6A, KATNBL1, KBTBD11, KCNAB1, KCNK1, KCNMB1, KCNS1, KCTD10, KCTD12, KCTD9, KDM4B, KDM4C, KDM5B, KGD4, KHNYN, KHSRP, KIF15, KIF1C, KIF20B, KIF2A, KIF2C, KIR2DS1, KLF4, KLF5, KLK3, KLRK1, KPNA2, KRT10, KRT14, KRT16, KRT18, KRT7, KRT8, KRTAP20-2, LAG3, LAMA2, LAMA5, LAMB4, LAP3, LARP7, LBR, LBX1, LCP1, LCP2, LDB3, LEPR, LGALS4, LGI3, LHFPL2, LHPP, LHX5, LIMA1, LIMD1, LMNB1, LMO2, LMO7, LONRF2, LOXL3, LPA, LPAR4, LPIN2, LPL, LRP1, LRP5, LRRC42, LRRC59, LRRC8C, LRRC8E, LRRCC1, LRRN4CL, LSM14B, LSM4, LSM6, LTBP3, LY75, LYN, LYPD3, LYVE1, MACC1, MAEA, MAF, MALT1, MAMLD1, MAOA, MAP2K2, MAP2K4, MAP3K1, MAP3K14, MAP3K5, MAPK1, MAPK14, MAPK3, MAPK7, MAPKAPK3, MAPRE1, MAPRE2, MARCKS, MARCO, MB21D2, MBD3L1, MCC, MCCC2, MCM2, MDFI, MDM4, MED17, MED29, MED7, MED8, MEIS1, MEIS2, MET, METAP1, METTL1, METTL22, METTL3, MGLL, MGP, MIB1, MIEN1, MIGA2, MIPEP, MIS18A, MKI67, MMP13, MMP14, MMP2, MMUT, MOB4, MPG, MPL, MPRIP, MPZL2, MPZL3, MRAP2, MRC1, MRPL23, MRPL3, MRPL9, MRPS14, MRPS25, MS4A1, MSANTD4, MSH2, MSL1, MSN, MSRB2, MT2A, MTARC1, MTDH, MTF2, MTHFD2, MTMR10, MTMR11, MTPN, MTSS1, MTX1, MUC21, MVD, MXD1, MYB, MYBBP1A, MYC, MYH10, MYH11, MYH6, MYH7, MYL12A, MYL2, MYL6, MYL9, MYO10, MYO9B, MYOF, N4BP2L1, NADK, NAGA, NAT10, NAT9, NBEA, NCAM1, NCAN, NCAPG2, NCBP1, NCBP2, NCDN, NCK2, NCOA3, NCOR1, NDRG1, NDUFA1, NDUFB5, NDUFS8, NDUFV3, NECAB3, NEDD4, NEDD9, NEFH, NEK11, NELL2, NEU1, NFAT5, NFE2L2, NFIB, NFIL3, NFKBIA, NHLH1, NHSL1, NID1, NIPA1, NKTR, NMD3, NMU, NNAT, NOAZFP, NOP58, NOTCH1, NOTCH3, NOTCH4, NPIPB3, NPTN, NPY2R, NR0B1, NR2F1, NR4A1, NRAS, NREP, NT5C1A, NT5M, NTPCR, NTS, NUCB2, NUDT9, NUSAP1, NXF1, OBSL1, OCA2, ODAD3, OGG1, OLAH, OPRK1, OR2D2, OR4F16, OR4P4, OR8I2, OR8U1, ORAI2, ORC6, OSBPL1A, OSMR, OXER1, OXSR1, P4HA2, PACRG, PAFAH1B1, PAFAH1B3, PAG1, PAK2, PALMD, PARD6G, PARP2, PARP6, PARPBP, PAX9, PBK, PBX3, PCBP4, PCCB, PCDH1, PCDH9, PCGF5, PCM1, PCNA, PCOLCE, PCP4, PCYT2, PDCD1, PDCD6, PDE1A, PDE4DIP, PDE8B, PDGFA, PDGFB, PDIA5, PDK4, PDLIM3, PDLIM4, PDLIM5, PDZD4, PEG3, PELI1, PEX13, PFDN6, PFN1, PGK1, PGLS, PGR, PGRMC2, PHACTR2, PHF20L1, PHF3, PHLDA2, PHYH, PICALM, PIGF, PIK3C3, PIK3CA, PIK3CB, PIK3CD, PIK3R1, PIM2, PIPOX, PIR, PITX1, PKM, PKMYT1, PKN2, PLA2G2D, PLA2G4A, PLAU, PLCG1, PLCG2, PLEC, PLK1, PLK2, PLOD1, PLOD2, PLPP1, PLPP2, PLPP3, PLXNB2, PLXNC1, PMAIP1, PMP22, PNP, PNPLA3, POGLUT3, POLA1, POLB, POLD2, POLR2B, POLR2G, POLR2J, POLR3C, POLR3F, POM121, POSTN, POU2AF1, PPARA, PPFIA4, PPP1R12B, PPP1R13L, PPP1R14B, PPP3CB, PPP6C, PPP6R1, PPT2, PRCP, PRDX3, PRELP, PREP, PRIM1, PRKACA, PRKACB, PRKAR1B, PRKAR2A, PRKAR2B, PRKCD, PRKCG, PRL, PRODH2, PRPF19, PRPF31, PRPF39, PRRT2, PRSS2, PRSS23, PSAT1, PSMA2, PSMB1, PSMB10, PSMB5, PSMB8, PSMB9, PSMC2, PSMD10, PSMD11, PSMD13, PSMD2, PSMD4, PSMD6, PSMD8, PSME1, PSMF1, PSORS1C2, PTBP1, PTGER2, PTGFR, PTGR1, PTGS2, PTH1R, PTPN14, PTPN2, PTPN21, PTPN6, PTPRC, PTX3, PUM1, PXDN, PXMP2, RAB18, RAB34, RAB3B, RAB4A, RABGAP1, RAD21, RAD23B, RAD51, RAD51C, RAF1, RALA, RANBP1, RANBP3, RARRES1, RASGEF1A, RB1, RBBP4, RBKS, RBL1, RBL2, RBMS1, RBX1, RCAN1, RCAN2, RCVRN, RD3, RELN, RERE, RFC3, RGL1, RGN, RGS2, RGS5, RHAG, RHOD, RHOJ, RIF1, RIOX2, RMND5B, RNF103, RNF130, RNF138, RNF144A, RNF183, RNF213, ROBO2, ROR2, RORA, RPL11, RPL23, RPL26, RPL27A, RPL3, RPL35A, RPL37A, RPL39, RPL5, RPL7A, RPP25, RPS12, RPS17, RPS19, RPS2, RPS26, RPS6KA2, RPS6KB2, RPSA, RRM2, RRP1B, RRP9, RRS1, RSRC1, RSU1, RUNX1, RUNX1T1, S100A4, S100A6, S100A7, S100A9, S100B, S100P, S1PR2, S1PR4, SAA1, SAA4, SAMHD1, SAR1B, SARDH, SASH1, SBNO2, SCARA5, SCCPDH, SCGB2A2, SCN5A, SCRIB, SDC1, SDC4, SDHA, SDHB, SEC14L1, SEC31A, SELP, SEMA3A, SEMA3E, SEMA6C, SENP6, SEPTIN4, SERINC5, SERPINB9, SERPINE1, SERPINF2, SESN1, SET, SETBP1, SFRP1, SH2B3, SH3BP5L, SHC1, SIGLEC7, SIRT1, SIX4, SKP2, SLAMF1, SLC11A2, SLC12A8, SLC16A1, SLC16A6, SLC16A7, SLC18A2, SLC20A1, SLC25A29, SLC25A3, SLC25A32, SLC25A37, SLC29A1, SLC2A1, SLC2A12, SLC35A2, SLC35E2B, SLC38A1, SLC38A11, SLC38A4, SLC39A14, SLC39A6, SLC39A7, SLC48A1, SLC4A7, SLC6A6, SLC8A1, SLC8A2, SLC8A3, SLC9A1, SLCO4A1, SLFN5, SLPI, SMAD5, SMAD6, SMAGP, SMARCB1, SMARCC1, SMIM11, SMOX, SMPD2, SMYD1, SNCA, SNED1, SNRNP25, SNRPB, SNRPD1, SNRPF, SOCS2, SOD2, SOD3, SORCS2, SORD, SOS1, SPARC, SPARCL1, SPATS2L, SPDEF, SPG21, SPI1, SPINK4, SPOUT1, SPP1, SPRYD4, SRPK3, SRSF9, SRY, SSB, SST, SSTR5, ST3GAL1, ST3GAL4, ST3GAL5, STAM2, STAT6, STC1, STK10, STK17A, STK24, STK3, STK32B, STK39, STK40, STMN1, STOX2, STRIP2, STX16, STX1B, SULT1A4, SULT1C4, SUSD5, SWAP70, SWT1, SYNGR2, SYP, TACC3, TAF4B, TAOK1, TAP1, TARBP2, TARDBP, TASOR, TATDN3, TAX1BP1, TBC1D30, TBC1D4, TBC1D8B, TBK1, TBX19, TBX5, TCAF1, TCEA1, TCERG1, TCF15, TEK, TERF1, TERF2IP, TERT, TFAM, TFAP4, TFDP1, TFIP11, TFPI, TGFB1, TGFB1I1, TGFB3, TGFBR1, TGFBR2, TGM2, THAP12, THBS1, THBS4, TIA1, TIMP3, TIMP4, TK1, TLE1, TLN1, TLR1, TLR4, TLX2, TMEM11, TMEM156, TMEM205, TMEM213, TMEM33, TMEM38B, TMPO, TMPRSS2, TNFAIP3, TNFAIP8, TNFRSF10B, TNFRSF17, TNFSF10, TNNT1, TNPO2, TNRC6A, TNS1, TOB1, TOMM34, TP53BP1, TP53INP1, TPI1, TPM2, TPM4, TRAF3IP3, TRAP1, TRAPPC10, TRIM22, TRIP11, TRIP6, TRMT10B, TRMT5, TRMT6, TSPAN5, TSPAN6, TUBA3C, TUBA4A, TUBB, TUBGCP6, TUFT1, TUSC3, TXNRD1, UAP1, UBA52, UBASH3B, UBE2C, UBE2U, UBL4A, UBR2, UCHL1, UGGT1, UGT2B17, UHRF1, ULK1, UNC119, UNKL, UPK1A, UQCRQ, URB2, USHBP1, USP53, VAMP5, VCAN, VDAC2, VDAC3, VMP1, VRK1, VSIG4, VSNL1, VWA5A, WBP11, WBP1L, WDFY3, WDR77, WFS1, WIPF1, WNT5B, WNT8B, WRN, WSB1, WWC1, XAF1, XDH, YPEL1, YWHAE, ZBED8L, ZBTB35, ZBTB5, ZBTB7A, ZCCHC18, ZDHHC11, ZFP1, ZFP36L2, ZFP69B, ZFYVE16, ZNF138, ZNF165, ZNF217, ZNF277, ZNF383, ZNF384, ZNF45, ZNF503, ZNF518A, ZNF526, ZNF611, ZNF652, ZNF655, ZNF79, ZSCAN22

Column: 1476-4598-12-70-S6.xlsx-c2_all_v3_1_symbols_7ARACNE_FAe-Unnamed_67
Genes (1421): A2M, AAMP, ABCA12, ABCD3, ABHD5, ABHD6, ABLIM1, ACACB, ACADSB, ACER3, ACKR1, ACLY, ACSL3, ACTG2, ACTL6B, ACTR2, ACVRL1, ACY1, ADAMTS10, ADAR, ADCY7, ADCYAP1, ADD2, ADD3, ADGRB2, ADH5, ADIPOR1, ADM, ADRA2C, AGGF1, AGL, AGPAT2, AGTPBP1, AGTR2, AJUBA, AKAP12, AKR1C3, AKT1, AKTIP, ALCAM, ALDH1L2, ALDH5A1, ALG10, ALG13, AMD1, AMIGO2, ANGPT1, ANK3, ANKRD11, ANKRD46, ANO3, ANTKMT, ANXA8, AP2B1, APCDD1L, APEH, APH1B, APOBEC3G, APOC4, APP, APRT, AQP3, ARAP2, ARAP3, AREG, ARHGAP10, ARHGAP31, ARHGEF10, ARHGEF11, ARHGEF40, ARID5B, ARIH1, ARL11, ARL6IP5, ARMC1, ARMC9, ARPC5, ART1, ASAP1, ASAP3, ASB5, ASCL2, ATCAY, ATF5, ATG13, ATG9A, ATM, ATOH1, ATP5F1A, ATP5F1D, ATP6AP2, ATP6V1A, ATP6V1C1, ATRX, AUH, AURKA, AXL, B3GALNT1, B3GAT1, B3GNT2, B4GALT5, BACC1, BAD, BAIAP2, BAMBI, BAZ2A, BBS4, BCAS4, BCKDHA, BCL10, BCL2L1, BCL2L2, BCL3, BCL7A, BEST1, BEX3, BGN, BHLHE40, BHLHE41, BICC1, BICD2, BICDL2, BID, BIRC2, BIRC3, BIRC5, BIRC7, BLCAP, BLM, BLOC1S3, BLVRB, BMAL1, BMP7, BMPR1B, BNIP3L, BRI3, BRSK2, BSPRY, BTN3A3, BUB1, BYSL, BZW2, C11orf58, C1GALT1, C1orf159, C2orf69, C3, C9orf152, CA2, CA4, CA9, CACNA1B, CACNA1E, CACNA1G, CALD1, CALM1, CALML3, CAMK4, CANX, CAP1, CAP2, CAPN5, CASP4, CASP8AP2, CAV1, CBL, CCDC107, CCDC47, CCDC6, CCDC85B, CCDC86, CCL13, CCL8, CCN4, CCNB1, CCNB3, CCNC, CCND1, CCND2, CCND3, CCNE1, CCNE2, CD1E, CD200, CD24, CD244, CD248, CD34, CD3E, CD47, CD48, CD55, CD5L, CD68, CD79A, CD84, CD96, CDC14B, CDC16, CDC42, CDC42EP3, CDC42EP4, CDC45, CDH16, CDK1, CDK18, CDKN1A, CDO1, CEBPA, CEBPD, CELF2, CENPA, CENPC, CENPF, CENPN, CEP57, CEP76, CFI, CFL2, CFP, CH25H, CHCHD1, CHEK2, CHM, CHMP4B, CHORDC1, CHRNB4, CHST12, CHST3, CIAPIN1, CINP, CITED1, CKAP4, CKS2, CLCN2, CLDN3, CLDN5, CLDN9, CLGN, CLIC4, CLIP4, CLMB, CLOCK, CLSPN, CLTA, CLU, CLXN, CMBL, CMC2, CMTM3, CNEP1R1, CNIH2, CNMD, CNOT1, COA4, COBLL1, COCH, COL15A1, COL18A1, COL1A1, COL2A1, COL4A1, COL4A2, COPS3, COPS8, CORO1C, COX4I1, COX7A1, CPEB1, CPSF3, CRCP, CREM, CRYBG2, CS, CSF1, CSF3R, CSGALNACT1, CSMD2, CSN3, CSNK1A1, CSPP1, CST7, CTBP2, CTNNB1, CTPS1, CTRB1, CTSB, CTSH, CTSL, CTSO, CUTC, CX3CL1, CXCL10, CXCL12, CXCL14, CXCL17, CXCL3, CYP11A1, CYP1B1, CYP27A1, CYP27B1, CYP51A1, DAB2, DACH1, DAP, DBN1, DCAF5, DCAF7, DCK, DCLRE1B, DCTN4, DCXR, DDAH2, DDC, DDHD2, DDIT3, DDO, DDR2, DDT, DDX18, DDX39A, DEFB116, DEK, DFFA, DFFB, DGAT1, DHCR24, DICER1, DLG3, DLGAP5, DMD, DMPK, DNAJB2, DNAJB9, DNAJC7, DNASE1L3, DNM1L, DOK1, DPP4, DPPA4, DPYS, DPYSL3, DPYSL4, DRC3, DRD1, DSG2, DSP, DST, DTYMK, DUSP4, DUSP6, DUSP7, DUSP9, DUT, DYNC2LI1, DYRK3, E2F1, EAF2, ECT2, EDC3, EDN3, EEA1, EEF1B2, EEF1D, EEF2, EFNA5, EFNB3, EHD1, EHD2, EIF1, EIF3A, EIF3B, EIF3H, EIF4EBP2, EIF5A, EIF6, ELANE, ELF3, ELOC, ELP5, EMP1, EMP2, EMP3, ENAH, ENDOG, ENPP5, ENTPD7, ENY2, EPC1, EPHB2, EPHX1, ERAL1, ERBB2, ERCC1, EREG, ETV1, ETV5, EVI2A, EVPL, EXOSC8, EXT1, EYA1, F2RL1, F3, F8A1, FA2H, FABP4, FABP5, FAM117A, FAM53A, FAM89B, FANCF, FAR1, FAS, FASTKD1, FAT1, FBF1, FBLIM1, FBLN1, FBLN5, FBN1, FBXL20, FBXO5, FCER2, FEN1, FEZ1, FGA, FGF5, FGFR4, FILIP1L, FKBP1A, FKBP3, FLNA, FLNC, FLRT2, FLRT3, FLT3LG, FMN2, FMOD, FN1, FOS, FOXG1, FOXN3, FOXP1, FRK, FRMD6, FTH1, FURIN, FUT2, FXR1, FXYD3, FYN, FZD1, GAB1, GABPA, GABRA6, GABRB2, GADD45B, GADD45G, GAL3ST3, GALK1, GALNS, GALNT4, GALR3, GAPT, GAS6, GAS7, GASK1B, GAST, GATA2, GATAD1, GBP4, GCH1, GCHFR, GDAP1, GDF11, GDPD1, GEM, GGA1, GGA2, GGCT, GGH, GHR, GIMAP7, GLDC, GLRA1, GMNN, GNA14, GNAI1, GNAI2, GNAQ, GNAT2, GNAZ, GNB2, GNB3, GNB4, GNG3, GNG7, GNGT1, GNMT, GOLGA3, GOLT1B, GPR158, GPR27, GPR37, GPR65, GPX3, GRB2, GRIA4, GRIP1, GRK2, GSS, GTF2H1, GTF2H2, GZMK, H1-10, H2AC19, H2AZ2, H2BC12, H3-3B, H3C10, H3C12, H3C6, H4C11, H4C14, H4C3, H4C5, HAGH, HAND1, HBB, HBD, HCRT, HDAC5, HDC, HEXB, HEY1, HIF1A, HINFP, HIVEP2, HLA-B, HLA-DOB, HLA-DQB1, HLA-DRB4, HLA-DRB5, HLA-E, HLA-F, HLA-G, HMGA2, HMGCL, HMGCS2, HMMR, HNRNPDL, HNRNPR, HNRNPU, HOXB2, HOXB5, HOXB7, HOXC5, HPCA, HPCAL1, HPN, HRAS, HSP90AB1, HSPA13, HSPA1L, HSPB8, HTATIP2, HTR2B, HTR2C, HYAL2, HYAL4, IARS1, ICA1, ID2, IDH1, IDH2, IFI30, IFIT1, IFIT2, IFITM1, IFNA7, IFNG, IFRD1, IGF2BP3, IGFBP4, IGLL1, IGSF8, IK, IKBKG, IL10RA, IL10RB, IL13RA1, IL15RA, IL17RA, IL18R1, IL1R1, IL2RB, IL2RG, IL7, ILF2, IMPA2, INCENP, INIP, INPP5A, INSL3, INSL6, INTS4, IQCB1, IREB2, IRF3, IRF8, IRS1, IRS2, ISYNA1, ITGA10, ITGA2, ITGA4, ITGA6, ITGB2, ITPK1, ITSN1, JAG2, JAK1, JCHAIN, JMJD1C, JPH1, KALRN, KANK2, KANK3, KAT2A, KATNBL1, KATNIP, KBTBD11, KCNA4, KCNC4, KCNH7, KCNN1, KCTD17, KCTD18, KCTD4, KDM3A, KDM4A, KDR, KIF20B, KIFC1, KIR2DL2, KIT, KLC2, KLF11, KLF15, KLF2, KLF7, KLF9, KLHL26, KLHL42, KLK3, KLK6, KLK7, KMT2A, KNOP1, KPNA2, KPNA6, KRT15, KRT75, KRT8, KRTAP3-1, KYNU, LAGE3, LAMA5, LAMB2, LAMC1, LAP3, LAPTM4B, LARP4B, LAX1, LBH, LBP, LCA5, LCN2, LCP2, LDHA, LEF1, LEFTY1, LEFTY2, LGALS12, LILRA5, LIMK2, LIN9, LIPA, LIPE, LIPG, LMBRD1, LMNB1, LPAR1, LPCAT1, LPCAT2, LRATD1, LRMDA, LRP5, LRP6, LRRC15, LRRC66, LSP1, LSR, LTA, LUC7L3, LUZP1, LUZP2, LY6D, LY6K, LY75, LYL1, LYN, LYPD2, MAF, MAFG, MAGED2, MAGI2, MAK16, MAOA, MAP2K1, MAP2K4, MAP3K20, MAP3K5, MAP3K7CL, MAP4K3, MAPDA, MAPK13, MAPK3, MAPK6, MAPK9, MAPKAPK2, MAPKAPK3, MAPKAPK5, MAPKBP1, MAPT, MATK, MBTPS1, MC1R, MCC, MCL1, MCM10, MCM7, MCTP2, MDFIC, MDM2, MED20, MFAP2, MFAP4, MFAP5, MFSD12, MGAT4B, MGP, MID1IP1, MKNK2, MLH1, MMP9, MND1, MOBP, MORC4, MPEG1, MPP1, MRE11, MREG, MRPS11, MRPS14, MRPS26, MS4A6A, MSH6, MSMB, MSMO1, MSTN, MSX1, MT-CO3, MT1X, MTARC2, MTCL2, MTF2, MTHFD1, MTHFD2, MTHFS, MTMR4, MTRF1, MTX1, MVD, MXD3, MXD4, MYB, MYH6, MYH9, MYL3, MYL9, MYLK4, MYO1C, MYO5A, MYO6, MYOC, NANS, NAPSA, NARS1, NAT1, NBAS, NBL1, NCALD, NCBP1, NCF4, NCOA2, NCOR2, NDEL1, NDRG1, NDRG4, NDUFA1, NDUFAF2, NDUFB4, NDUFB6, NDUFC2, NDUFS4, NDUFV2, NEBL, NECTIN3, NEK1, NELFCD, NELL2, NET1, NEUROD4, NEXN, NFE2L1, NFIA, NFIL3, NFKBIA, NFU1, NHERF1, NHERF2, NHLH2, NHS, NINL, NLGN4Y, NLRP5, NME1, NME2, NME4, NMT1, NOD2, NOP56, NPFFR2, NPNT, NR0B1, NR2F2, NR4A3, NRBP1, NRP1, NRTN, NUCKS1, NUF2, NUP153, NUP160, NUP37, NUP43, NUSAP1, OAF, OBSL1, ODC1, OLA1, ONECUT1, OPRK1, OR1F1, OR2C1, OR2D3, OR2W3, OR4C16, OR52W1, ORC1, OSBPL1A, OSBPL6, OSBPL9, OTOP3, OTP, OXTR, PACSIN3, PADI4, PAFAH1B3, PAK2, PAK5, PARD6A, PARD6B, PARG, PAX7, PAX9, PBDC1, PCCB, PCDH12, PCDHB16, PCF11, PCMT1, PCNA, PCP4, PDCD4, PDE1B, PDE9A, PDGFD, PDK1, PDK3, PDLIM1, PDLIM4, PDLIM7, PENK, PEPD, PERP, PES1, PEX12, PEX6, PFDN2, PGAP3, PGBD5, PHB2, PHF7, PHGDH, PHLDA3, PHLDB2, PHLPP1, PHOSPHO1, PI3, PIK3CB, PIK3CD, PIK3R1, PIK3R2, PIK3R3, PIP4K2A, PIP5K1B, PITPNB, PITRM1, PLA2G12A, PLAAT4, PLAC8, PLAG1, PLAUR, PLCG1, PLCG2, PLD1, PLD3, PLEKHB1, PLGRKT, PLIN1, PLK2, PLOD2, PLSCR1, PLXNA4, PMP2, PMP22, PMS1, PNISR, PNKD, PNLIP, PNP, PNPT1, PNRC1, POC1B, POLA1, POLE, POLE2, POLR1B, POLR2H, POLR2K, PON1, POU2AF1, PPIB, PPID, PPIL6, PPME1, PPP1R12A, PPP1R13L, PPP1R15A, PPP1R2C, PPP1R3B, PPP1R3C, PPP2R1A, PPP2R2A, PPP2R5A, PPP3CA, PPP6C, PPTC7, PPY, PRAF2, PRC1, PRDX3, PRDX5, PRIM1, PRKACA, PRKACB, PRKACG, PRKAG3, PRKAR2A, PRKAR2B, PRKCA, PRKCD, PRKCE, PRKCG, PRKCH, PRKX, PRLR, PRMT7, PROC, PROX1, PRPF3, PRPS2, PRR3, PRTN3, PSAP, PSMA3, PSMB1, PSMB2, PSMC1, PSMC3, PSMD11, PSMD12, PSMD3, PSMD5, PSMD6, PSMD9, PSME1, PSME2, PSRC1, PTAR1, PTDSS1, PTGDS, PTGER4, PTGS2, PTPN18, PTPRD, PTRHD1, PTTG2, PUF60, PVALB, PVR, PXDN, QDPR, QSER1, RAB13, RAB30, RAB6A, RABGAP1L, RAC2, RALGPS2, RAMAC, RANBP2, RAP1GAP2, RAPGEFL1, RASA3, RASGRP3, RBBP4, RBM25, RBM39, RBPJ, RBPMS, RCAN2, RECK, REG1A, RELT, REST, RFC1, RFC4, RFPL2, RGCC, RGS16, RHEB, RHOBTB1, RHOBTB3, RIMKLB, RIPK1, RIPOR3, RIT1, RNASET2, RND1, RNF139, RNF145, RNF149, RNF213, RNF31, RNFT2, ROM1, RPE, RPGR, RPL10, RPL10A, RPL11, RPL12, RPL26, RPL27A, RPL28, RPL37, RPL38, RPL6, RPL8, RPLP1, RPS10, RPS27, RPS3, RPS6KA1, RPS6KA3, RPS6KA4, RPS7, RPTOR, RPUSD3, RRBP1, RRM1, RSAD2, RTEL1, RTL6, RTN4, RTN4R, RUNDC3B, RWDD1, RXRA, RYR2, S100A10, S100A13, SAC3D1, SAMM50, SAMSN1, SATB2, SC5D, SCAMP4, SCD, SCD5, SCGB1D2, SCN7A, SCN9A, SDC1, SDC3, SDHB, SDHC, SEC61A1, SECISBP2L, SEL1L2, SEL1L3, SELE, SELENBP1, SELENOH, SELENOM, SELENOW, SEMA3C, SEMA6B, SEPHS2, SEPTIN4, SERINC1, SERPINA1, SERPINB2, SERPINE1, SERPINF1, SERPINI1, SFN, SFPQ, SFRP1, SFRP2, SFXN3, SGK3, SGMS1, SH2B1, SH3YL1, SHC1, SHC2, SHKBP1, SHMT1, SHOX2, SIK2, SIN3B, SIPA1, SIRPA, SKP2, SLAMF9, SLC12A2, SLC16A3, SLC17A5, SLC18A1, SLC18A2, SLC1A1, SLC1A2, SLC20A1, SLC22A1, SLC25A11, SLC25A26, SLC25A37, SLC26A3, SLC27A3, SLC28A2, SLC2A4RG, SLC30A1, SLC31A2, SLC34A2, SLC35C1, SLC39A3, SLC44A4, SLC46A3, SLC4A10, SLC6A9, SLC7A11, SLC8A2, SLC8A3, SLCO4A1, SLIT1, SLITRK6, SMAD6, SMARCA4, SMARCC1, SMC4, SMC5, SMDT1, SMG5, SMPD2, SNCAIP, SNRNP40, SNRPA1, SNRPD2, SNRPD3, SNRPF, SNRPG, SNX17, SNX24, SNX27, SOCS2, SOD1, SORD, SOS1, SOX18, SPARC, SPDYA, SPECC1L, SPINK1, SPP1, SPTSSA, SQSTM1, SRGAP2, SRI, SRP19, SRPX, SRSF2, SRSF7, SSNA1, SSPN, SSR3, SSTR4, SSU72, ST6GALNAC2, ST8SIA2, STAM2, STAMBP, STAT4, STC1, STC2, STIM1, STING1, STK10, STK17B, STK25, STS, STT3A, STX3, SULF1, SULT1B1, SULT2A1, SUPT3H, SUSD2, TAB1, TAF5, TANC2, TAP1, TBXAS1, TCERG1, TCF3, TCIM, TEAD1, TENT4A, TERF2, TERF2IP, TET2, TF, TFAP2C, TFDP1, TFEC, TFF2, TFF3, TFPI, TFPI2, TGFB1, TGFBR1, THBS1, THBS2, THOC1, THOC2, TIMCC, TIMP2, TIMP4, TIPE3, TKT, TLE2, TLE3, TLR5, TM4SF1, TMC5, TMED3, TMEM102, TMEM26, TMEM45B, TMF1, TMT1B, TNC, TNFAIP1, TNFAIP3, TNFRSF11B, TNFRSF1A, TNFSF10, TNIP2, TNN, TNNC2, TNNT3, TNRC6B, TNRC6C, TOB1, TOR4A, TP63, TPM4, TPMT, TPP1, TPX2, TRA2A, TRAF3IP2, TRAPPC10, TRAPPC2, TRAPPC9, TRIB3, TRIM25, TRIM38, TRMT1, TRRAP, TSC22D3, TSG101, TSPO, TTC19, TTC27, TTR, TUBA4A, TUBB2A, TUBB3, TXN, TXNDC9, UBA3, UBAP2, UBB, UBE2A, UBE2E2, UBE2J1, UBE2M, UBE2Z, UCK1, UCK2, UCMA, UGT1A9, UGT2B10, UGT2B15, UGT8, UHMK1, UHRF1, UNC5C, UPP2, USP10, USP17L2, USP34, USP42, USP46, USP53, USP9X, VAMP7, VANGL2, VAPB, VAV1, VCAM1, VCL, VDR, VPS13C, VPS13D, VPS33B, WAC, WARS1, WDR37, WDR45, WFS1, WNT10B, WNT2, WT1, WTAP, WWP1, WWTR1, XBP1, XDH, XPR1, XRCC3, XRCC4, XRCC5, YBX1, YBX3, YIPF5, YWHAG, YY1, ZCCHC14, ZCCHC24, ZEB1, ZFP36, ZHX3, ZIC1, ZMYM2, ZMYND8, ZNF100, ZNF117, ZNF230, ZNF318, ZNF43, ZNF697, ZNF777, ZNFX1, ZNRF3, ZYX
